Gene lists read by software from the paper's tables and supplementary files (Rummagene). Names were converted to human gene symbols, whatever the organism studied; row order is not kept.

Genes (5): WIF1, FGF4, WNT6, DVL1, PITX2
Column: 41598_2024_56661_MOESM1_ESM.pdf-0-Gene

Genes (6): CCND2, WNT2B, SFRP4, DKK3, SFRP1, CXXC4
Column: 41598_2024_56661_MOESM1_ESM.pdf-0-Gene_1

Genes (6): KREMEN1, FZD4, FZD2, PRICKLE1, APC, FZD8
Column: 41598_2024_56661_MOESM1_ESM.pdf-0-Gene_2

Paper: PMC11344127
